Source: Rummagene, which extracts columns of genes from supplementary tables. Genes are given as human symbols even where the study used another organism, and not in the table's order.

Genes (1192): AAK1 ABCA13 ABCA5 ABCC11 ABCC3 ABCC9 ABCD3 ABCG1 ABLIM1 ACADVL ACAN ACAP2 ACBD6 ACE ACER3 ACLY ACOT9 ACSBG1 ACSL3 ACSM3 ACTN4 ACVR2A ADAM32 ADAM9 ADAMTS16 ADAMTS2 ADAMTSL1 ADAMTSL3 ADCY8 ADGB ADGRF3 ADK ADRA1B ADTRP AFF4 AFG1L AGBL1 AGBL3 AGBL4 AGO2 AGPAT1 AGPAT4 AGPAT5 AHCYL1 AHR AKAP8L ALDH9A1 ANGPT1 ANK1 ANKRD12 ANKRD13B ANKRD13C ANKRD29 ANKRD31 ANKRD40 ANKS1B ANO1 ANO2 ANO3 ANO6 AP2B1 AP3S1 APAF1 APBA1 APBB2 APC APLF APPL1 AR ARFGEF3 ARFIP1 ARHGAP12 ARHGAP18 ARHGAP35 ARHGAP5 ARHGAP6 ARHGEF11 ARHGEF7 ARID1B ARL15 ARMCX1 ARMH3 ASAP1 ASIC2 ASTN2 ASXL1 ATAD2 ATAD5 ATE1 ATF2 ATF7IP2 ATG2B ATG4C ATP13A4 ATP2B2 ATP8B2 ATRNL1 ATXN1 ATXN7L2 AUTS2 AXDND1 AZIN1 B3GLCT BACH2 BAIAP2L1 BBS5 BBS9 BCAS1 BCAS3 BCL2L12 BCL2L14 BCR BICC1 BICD1 BIRC6 BIVM BMP8A BMPER BPTF BRAF BRD4 BRWD1 BST1 BTBD1 BTBD7 BTBD9 BTC BTRC C15orf40 C1orf174 C5 C6 C6orf89 C8orf34 CA10 CAB39L CACNA1C CACNA1G CACNB1 CACNB2 CACNG2 CACNG4 CADPS CADPS2 CALCR CALD1 CALN1 CAMKMT CAMTA1 CAPN5 CAPN8 CAPRIN1 CAPZA1 CAPZB CARD14 CARD8 CARM1 CAT CATSPERB CBY1 CCDC136 CCDC138 CCDC28A CCDC33 CCDC40 CCDC88C CCNB3 CCNF CD2AP CD6 CDH12 CDH22 CDH4 CDK12 CDK14 CDK6 CDO1 CDYL CDYL2 CENATAC CENPK CENPN CEP112 CEP162 CGGBP1 CHAT CHCHD3 CHD2 CHD5 CHODL CHRNA5 CIP2A CKS1B CLASP1 CLASRP CLBA1 CLCN3 CLCNKB CLEC12B CLEC9A CLIP4 CLPB CLPTM1L CLTC CLUL1 CLVS1 CLYBL CMSS1 CMTR1 CNBD1 CNGB1 CNOT7 CNTN1 CNTN6 CNTNAP2 COL12A1 COL13A1 COL14A1 COL18A1 COL19A1 COL27A1 COL4A2 COL6A2 COLEC12 COMMD10 COQ10A CORIN COTL1 COX7B2 CPA6 CPAMD8 CPNE4 CPT1A CREB5 CREBBP CREBL2 CRYBG2 CSMD3 CTCF CTIF CTNNA1 CTNNA2 CTNND1 CTSC CTTNBP2 CUL1 CUTA CUX2 CXADR CYP39A1 CYP4F12 CYP4F22 CYRIB CYTH1 DAB1 DAB2IP DAPK1 DARS1 DAZL DBX2 DCTN2 DEFB121 DENND4B DEPTOR DERL1 DGKD DGLUCY DHPS DIAPH2 DIO1 DIP2C DIRAS1 DIXDC1 DLAT DLC1 DLD DLG1 DLG2 DMD DNAAF10 DNAAF2 DNAH11 DNAH7 DNHD1 DOCK1 DOK5 DOT1L DPP10 DPYD DPYSL5 DSCAM DST DTNB DYM DYNC1I1 DYNC2H1 DYNC2LI1 DYRK1B EDAR EDC3 EEF1G EEFSEC EFCAB5 EFCAB6 EFNA5 EFR3B EFTUD2 EHF EIF3E EIF3K EIF4G3 ELAVL2 ELF5 ELMO1 ELP4 EML5 ENDOD1 ENG ENTREP1 EPB41L1 EPB41L2 EPB41L4A EPHA3 EPHB2 EPN2 EPS15 EPX ERBB2 ERBB4 ERC1 ERC2 ERO1A ESF1 ESRRG ETV6 EVA1A EXOC4 EXT1 EYA1 EYA3 F8 FAAH2 FAM107B FAM114A1 FAM135B FAM168A FAM81A FAM90A1 FANCI FANK1 FARS2 FBLN2 FBXL17 FBXL18 FBXL20 FBXO34 FBXO38 FBXO42 FBXW11 FBXW7 FCHSD2 FDPS FER1L6 FERMT2 FGD2 FGF14 FGFR1 FHAD1 FHIT FHOD1 FLI1 FLNB FLVCR2 FMNL1 FMNL2 FMNL3 FOXO3 FRAS1 FREM1 FRMD3 FRMD5 FRMPD1 FRY FTO FZD6 GAB1 GAB2 GABRG1 GABRP GALNT17 GATA3 GBP6 GCNT2 GCSH GDF9 GDPD4 GFRA1 GGA2 GIGYF2 GLIS3 GLT8D2 GMDS GMEB1 GNA14 GNAI1 GNAO1 GNAQ GOLGA7 GPALPP1 GPAT4 GPATCH2 GPC6 GPI GPM6B GPR107 GPRC5B GRAMD1B GRB10 GRB7 GRHL2 GRIA1 GRIA3 GRIA4 GRID2 GRIK1 GRIK2 GRIK4 GRIN2A GRIP1 GRK3 GRM4 GSDMA GSDMC GTF2B GTF2H1 GTSF1 GUCY1B1 GUCY2F GUSB HADHB HAS2 HDAC1 HDAC11 HDAC8 HDAC9 HEATR4 HEATR6 HECA HELZ HHLA2 HIBADH HIVEP1 HLA-DRB1 HLCS HMCN1 HMGA2 HMGCLL1 HNRNPC HNRNPK HNRNPUL2 HOMER2 HORMAD2 HP1BP3 HPS5 HPSE2 HS6ST3 HSD17B1 HSF2BP HSPA4 IFRD1 IFT38 IGF1R IGF2BP1 IGF2BP3 IKZF3 IL13RA1 IL17RD IL27RA IL6R ILF2 ILRUN IMMP2L INHBA INO80 INPP5B INSR INTS2 INTS4 IQSEC2 IRAG1 ITGAE ITGAX ITGB3BP ITGB4 ITPKA ITPR1 ITPR2 ITPR3 JAK1 JAZF1 JOSD1 JPT1 KALRN KANK2 KATNAL1 KCNAB2 KCNG2 KCNG3 KCNH6 KCNMA1 KCNMB2 KCNMB4 KCNQ3 KCNQ4 KCNQ5 KCNT2 KCTD20 KDM1A KDM2B KHDC4 KHDRBS3 KIAA1217 KIF6 KIRREL1 KLHDC8A KLHL13 KLHL27 KMT2C KMT2E KNTC1 KPNA1 KPNA5 KPNB1 KRT78 KRT82 KRTAP13-2 KY L3MBTL1 L3MBTL4 LANCL3 LASP1 LCOR LDHC LDLRAD3 LEFTY2 LGSN LHFPL3 LHX9 LIG3 LIMS1 LINGO2 LINS1 LMBR1 LMF1 LONP2 LRBA LRMDA LRP1B LRP5 LRRC9 LRRK1 LSAMP LSR LTBP1 LTBP2 LTN1 LUC7L3 LY6G5C MACF1 MACROD2 MAGED2 MALSU1 MAML1 MAML2 MAN1C1 MAP3K1 MAP3K20 MAP3K4 MAP4K3 MAP6 MAP7D1 MAPK10 MAPK14 MARK1 MARK4 MAST4 MBNL2 MBOAT2 MBP MBTPS1 MCC MCF2L2 MCPH1 MDGA2 ME3 MED1 MED13 MED13L MEF2A METTL15 MEX3B MFSD12 MGAT5 MIA2 MICAL2 MIDEAS MIPEP MIPOL1 MKLN1 MKRN2 MKS1 MLKL MLLT1 MMP24 MMP28 MMRN2 MPP7 MRE11 MROH9 MRPL19 MRPL58 MS4A10 MS4A12 MSANTD3 MSH3 MSI2 MTA1 MTAP MTARC1 MTARC2 MTCL1 MTHFD2L MTMR3 MYCBPAP MYH15 MYO10 MYO16 MYO18A MYO1B MYO1D MYO5A MYO5B MYO7A MYPN MYRIP NAALADL2 NAGLU NARS1 NAV1 NCALD NCOA1 NCOA3 NDST3 NDST4 NDUFS4 NEB NEGR1 NELL2 NF1 NFE2L3 NFIA NFKBIZ NFYC NHERF1 NIPBL NLGN1 NLRP13 NME7 NOD1 NOL4 NOM1 NOS1AP NOTCH3 NPAS3 NPC1 NPL NR1I3 NRCAM NRF1 NRG2 NRG3 NRP1 NRXN1 NSD1 NSUN7 NTN1 NTNG1 NTRK2 NUP188 NUP85 ODF2 OGA OGFRL1 OPA1 OPHN1 ORC1 OSBP OSBPL10 OSBPL11 OSGEP OSM OTOP2 OTUD4 P2RY6 PACS1 PADI3 PAG1 PALM2AKAP2 PAM PAQR5 PARD3 PARD3B PARM1 PARN PATJ PAWR PAX3 PAX5 PAXIP1 PBX1 PCDH15 PCDH9 PCK1 PCNX2 PCSK2 PCSK6 PCYOX1L PDE1A PDE1C PDE2A PDE4A PDE4B PDE7B PDE8A PDE8B PDK2 PDLIM5 PDS5B PDSS2 PDZRN3 PDZRN4 PEX19 PEX5L PGAP3 PHACTR1 PHACTR4 PHF12 PHF20L1 PHKG2 PIEZO2 PIGN PIK3C2B PIP4K2A PIP5K1B PISD PJA2 PKD1L1 PKN2 PLA2R1 PLAAT3 PLCB1 PLCB4 PLD5 PLEKHA7 PLEKHB1 PLEKHH2 PLPP5 PLTP PLXND1 PMM2 PMS1 PODN POLB POLDIP3 POLR3A POU6F2 PPARGC1B PPFIBP1 PPIG PPP1R10 PPP1R14C PPP1R16B PPP2CA PPP2R3C PPP2R5A PPP4R3A PPP6R3 PRDM15 PRDM16 PRKAG2 PRKAR2A PRKCA PRKCE PRKCH PRKCZ PRKDC PRKG1 PRKN PRMT1 PRODH PRPSAP1 PRR3 PRSS3 PSEN1 PSMA5 PSMD3 PSME3IP1 PSMG2 PSPC1 PSTPIP1 PTBP3 PTCHD1 PTCHD4 PTDSS1 PTER PTGIS PTPRD PTPRJ PTPRK PTPRM PTPRN2 PTPRR PUDP PUM1 PXYLP1 QRICH1 RAB23 RAB28 RAB31 RAB37 RAB3IP RAB6C RAD51 RAD51B RAF1 RAP1GAP2 RASA1 RASA2 RASGEF1B RASGEF1C RASL10B RASSF3 RB1 RBFOX1 RBFOX2 RBM14 RBM34 RBM4 RBMS1 RBMS2 RBMS3 RBPMS REPS1 RERE RESF1 RETREG3 REV1 REV3L RGS21 RGS22 RGS3 RGS8 RHOA RIGI RIMS1 RIMS3 RIN3 RNF130 RNF157 RNF216 RNF24 RNF6 ROBO1 ROCK2 RPL38 RPS6KA2 RPS6KB1 RREB1 RRM2 RRP15 RSF1 RSPH1 RSPO2 RSPRY1 RSRP1 RTN2 RUBCNL RUNX1 RUVBL2 RXRA S100PBP SAG SAMD12 SAMD13 SAR1B SARS2 SASH1 SBK1 SCAMP1 SCAMP2 SCAP SCAPER SCFD2 SCHIP1 SCMH1 SCN10A SDCCAG8 SDK1 SDK2 SEC14L5 SEC31A SEMA3D SEMA4B SEMA6A SERGEF SETDB2 SEZ6L SGCG SGCZ SGK1 SGMS1 SH2D4B SH3RF2 SHANK2 SHB SHQ1 SHROOM4 SIAH1 SIM2 SIN3B SKAP1 SLC12A7 SLC14A1 SLC20A2 SLC22A1 SLC22A10 SLC22A16 SLC24A3 SLC25A13 SLC25A17 SLC25A29 SLC26A6 SLC2A12 SLC2A13 SLC2A5 SLC30A8 SLC35D1 SLC38A12 SLC39A11 SLC41A1 SLC45A4 SLC4A4 SLC60A1 SLC6A3 SLC7A1 SLC9A9 SLCO3A1 SLIT3 SMAD7 SMARCA2 SMYD3 SMYD4 SNAP23 SNAPC1 SNCAIP SNTB1 SNTB2 SNTG2 SNX13 SOBP SORCS3 SOS2 SOX6 SPACA7 SPAG9 SPAST SPATA6L SPDEF SPEN SPI1 SPIDR SPIN3 SPIRE1 SPPL3 SPRED1 SPRED2 SPSB1 SPTAN1 SQLE SQSTM1 SRCIN1 SRGAP3 SRP68 SSBP2 SSBP3 SSH2 ST18 ST6GALNAC3 ST8SIA5 STAB2 STAG2 STARD13 STARD3 STK24 STK31 STK33 STK4 STRADB STXBP1 SUN3 SUPT3H SUSD1 SUSD6 SUZ12 SV2B SVIL SYCP1 SYCP2L SYN2 SYNCRIP SYNE2 SYNJ1 SYT17 SYT9 TAF1B TAF2 TANC1 TARBP1 TASP1 TAX1BP1 TBC1D31 TBC1D4 TBCEL TBPL2 TCF7L2 TEAD1 TEAD2 TECTA TEK TENM1 TENM2 TENM4 TENT4A TERF1 TES TET2 TGFBR3 TGFBRAP1 TGIF2 THADA THBS1 THRAP3 THSD7A TIAM1 TIMELESS TLE1 TLK2 TLN2 TM6SF1 TMBIM4 TMCC1 TMEM123 TMPRSS3 TMTC2 TNFRSF1A TNIK TNS3 TOMM22 TOMM40L TOMM70 TOP6BL TOX2 TP53BP2 TPH2 TRA2A TRA2B TRAP1 TRDN TRERF1 TRHDE TRIM15 TRIM3 TRIM39 TRPM1 TRPS1 TSC22D1 TSFM TSPAN14 TTC13 TTC21A TTC23 TTC28 TTC3 TTLL6 TTLL7 TTYH2 TULP2 TYRO3 UBAP2L UBE2E2 UBE2O UBE2V2 UBE3C UBQLN1 UBR5 UCK2 UHRF2 UIMC1 UMOD UMODL1 UNC5D UPF2 UQCC2 URI1 UROC1 USH1G USP11 USP25 USP3 USP45 USP7 UTRN VAV1 VAV3 VLDLR VMP1 VPS13B VPS37A VPS8 VRK1 VTI1A VWA7 VWC2 VWF WAC WARS1 WASHC4 WDR7 WDR70 WDR75 WHRN WIF1 WRN XKR4 XRCC6 XTBD1 YAF2 YPEL2 YWHAE YY1AP1 ZBTB37 ZBTB8A ZC2HC1A ZC3H4 ZCCHC24 ZDHHC7 ZFAND3 ZFR ZHX3 ZMAT2 ZMIZ1 ZMYND8 ZNF121 ZNF185 ZNF202 ZNF331 ZNF333 ZNF335 ZNF346 ZNF442 ZNF491 ZNF496 ZNF516 ZNF521 ZNF528 ZNF540 ZNF599 ZNF607 ZNF614 ZNF652 ZNF695 ZNF703 ZNF704 ZNF789 ZNF791 ZNF804B ZNF831 ZNF875 ZNFX1 ZNHIT3 ZPLD1 ZZEF1
Column: NIHMS28075-supplement-17.xlsx-data-Unnamed_1
Caption: Several other genes were rearranged in multiple cancers (**Supplementary Table 9**)

Genes (36): APC BCR BRAF BRD4 CLTC CREBBP EPS15 ERBB2 ETV6 EXT1 FBXW7 FGFR1 FLI1 FOXO3 GNAQ HMGA2 JAZF1 LASP1 MAML2 MLLT1 MSI2 NCOA1 NF1 NSD1 PAX3 PAX5 PBX1 PMS1 PRDM16 RAD51B RB1 RUNX1 SUZ12 THRAP3 WRN ZNF331
Column: NIHMS28075-supplement-16.xlsx-Sheet1-Unnamed_1
Caption: samples analysed, although in many cases an in-frame fusion gene was not obviously generated (**Supplementary Table 8**)

Genes (142): ABCA5 ABCC11 ABCC9 ACTN4 ADAM32 AGPAT4 ANKRD31 APLF ARHGAP12 ATP2B2 AUTS2 CAB39L CADPS2 CD2AP CDK12 CDYL2 CHD2 CLUL1 CLYBL COLEC12 CPNE4 CREBBP CSMD3 CTNNA1 CTNNA2 CUX2 DAPK1 DIP2C DLG1 DLG2 DMD DNAH11 DNAH7 DOCK1 DOT1L DYNC2H1 DYNC2LI1 EFCAB6 EPHA3 EPS15 ESF1 ETV6 EXOC4 F8 FAM114A1 FBXL17 FBXL20 FBXO42 FRAS1 FRMD3 FRY GAB1 GABRP GIGYF2 GMDS GPAT4 GPI GRHL2 HELZ HIVEP1 HOMER2 IL13RA1 KALRN KCNMA1 KCNMB2 KHDRBS3 KMT2C KY LRBA MACROD2 MAP3K20 MAPK14 MARK1 MAST4 MBTPS1 MDGA2 MED13L MIPOL1 MROH9 MSI2 MTCL1 MYO1D NEB NFE2L3 NLRP13 NOD1 NPAS3 PATJ PCDH15 PDE1A PDE4B PDE8B PIGN PKD1L1 PLCB1 PLEKHA7 PRKCH PSTPIP1 PTPRM PTPRN2 QRICH1 RAB31 RB1 REPS1 RESF1 REV1 RIGI RNF130 RNF157 RREB1 RUNX1 SARS2 SASH1 SDK1 SEMA3D SHANK2 SHB SLC4A4 SLIT3 SPAST SPIDR SSBP3 SVIL SYNJ1 TANC1 TBC1D31 TBC1D4 TENM1 TENM2 TGFBR3 TLE1 TPH2 TTC28 UBAP2L UBR5 VPS13B VPS8 WDR7 WRN ZC2HC1A ZNF528 ZNF804B
Column: NIHMS28075-supplement-15.xlsx-Tables-Unnamed_1
Caption: rearranged and expressed genes are present (Tables 3 and 4, Supplementary Tables 6 and **7**)

Genes (47): AGPAT5 ARFIP1 ATG4C BBS9 CCDC88C CEP112 CYTH1 DST EFTUD2 EIF3K ERO1A ETV6 FGFR1 GMDS GRB7 HDAC11 IGF1R IL6R INTS4 JPT1 KCNQ5 LDHC MAGED2 MBOAT2 MIA2 MTA1 NF1 NFIA NTN1 NTRK2 OTOP2 PEX5L RAF1 RASA2 RBM14 RGS22 RSPH1 SEPTIN8 SLC22A1 SLC26A6 SMYD3 SNX13 SSH2 STRADB SUSD1 TECTA VWF
Column: NIHMS28075-supplement-14.xlsx-Sheet1-Unnamed_1
Caption: some cancers multiple in-frame rearranged and expressed genes are present (Tables 3 and 4, **Supplementary Tables 6**)

Genes (46): ACAP2 ACLY AFF4 ASIC2 CCNF CDH22 CHD5 CUTA CYP39A1 DAZL EHF EIF4G3 ETV6 FBLN2 FBXO38 FERMT2 FHDC1 GAB2 HSD17B1 KIF18B MCPH1 MYO18A NELL2 PACS1 PDE8B PGAP3 PKD1L1 PPARGC1B PRKAR2A PRKCE PRPSAP1 PTBP3 PXYLP1 RAB23 RBMS1 RIMS1 RNF216 RRP15 SERGEF SLC38A12 SUZ12 SYCP1 TBCEL TNFRSF1A ZNF695 ZNF703
Column: NIHMS28075-supplement-14.xlsx-Sheet1-Unnamed_4
Caption: some cancers multiple in-frame rearranged and expressed genes are present (Tables 3 and 4, **Supplementary Tables 6**)

Paper: PMC3398135
